Gene lists read by software from the paper's tables and supplementary files (Rummagene). Names were converted to human gene symbols, whatever the organism studied; row order is not kept.

Genes (16): APCS SAA4 HRG SERPINA5 ITIH1 C9 CDH5 SERPINA3 HP CLEC3B CP ATRN BTD TF AHSG PGLYRP2
Column: fonc-15-1640201.nxml-Table_2-Protein

Paper: PMC12394140
